Paper: PMC11591700
Source: Rummagene, which extracts columns of genes from supplementary tables. Genes are given as human symbols even where the study used another organism, and not in the table's order.

Column: biomolecules-14-01424.nxml-Table_2-Gene
Genes (13): SPINK5, HBB, FGA, A2M, APOB, PSME4, HBE1, IGLL1, APOA1, ALB, TTR, FGB, TF
